Source: Rummagene, which extracts columns of genes from supplementary tables. Genes are given as human symbols even where the study used another organism, and not in the table's order.

Genes (12): FABP4, MYF5, MYH1, MYH3, MYOD1, MYOG, NCAM1, PAX7, PDGFRA, PPARG, RPL4, THY1
Column: 41598_2024_Article_59767.nxml-Table_2-Target

Paper: PMC11039667
